Paper: PMC12233260 (part 1 of 2)
Source: Rummagene, which extracts columns of genes from supplementary tables. Genes are given as human symbols even where the study used another organism, and not in the table's order.

Column: pone.0326968.s001.xlsx-SASP_vs_Control_Fig_2C-Gene_Symbol
Genes (1909): GNG10, ACAN, SLC9A1, RSL1D1, MCM2, PPP2R3C, FBLN2, SRPX2, PACS1, PSD2, TAF6, SLC25A39, BABAM2, LRRN1, DNAH1, NUTF2, MAGED4B, CDC20, LMBRD2, HM13, PCNX2, NDUFC2, EFHD2, ACAD9, TXN, LENG8, YOD1, MCM5, ADM, SLITRK5, YWHAQ, ZHX2, BLOC1S2, USF2, PLA2G4C, VEGFA, ANXA5, TNC, RINL, SH3BGRL3, PLOD1, MMP2, TMCC2, PRAF2, SLC22A23, LHFPL6, REXO2, CLDN5, TSPAN2, COX16, PAFAH2, MAFA, GPR68, ZBTB6, ALG3, F13A1, PDGFRB, APOL5, TIMP3, MYL9, MT-ND3, CCNE1, TMEM106C, MFAP5, CNOT3, SREBF1, RNF217, DTX3L, SMNDC1, CERT1, TMEM106B, ZNF543, RHOC, RARB, NDFIP1, TMEM63A, ARF3, DCPS, PRMT1, CNN2, MFSD6, TESK1, MCOLN1, SEMA3E, CEP250, ABHD13, TXLNB, MYH6, TMEM242, ABCB6, XTBD1, SLC24A2, SULF1, RAB11FIP2, CACNA1C, ARFIP2, CDKN1B, SIM2, THOC3, DNAJC27, CDK4, ATP6V1F, FHOD1, EMILIN1, HDAC1, ZRANB1, PRKX, DPYSL3, TLCD3A, PIK3C2B, LGR5, EFEMP1, LARP4B, LASP1, ARHGAP42, ATP6V0D1, FN1, CHST14, INTS1, SRSF7, ANXA2, LRP8, DRAXIN, C16orf95, MYO1D, EPHA5, SLC29A1, ARSL, COA8, ACHE, PKIG, GLI3, ASB8, MSTN, UROD, MICA, GPR176, DPYSL5, CCDC39, NKD1, NAT14, DIP2A, RTL8B, CCNG1, QKI, CYLD, LRRC8E, TIGD4, WDR13, SNX16, NCOA7, CALR, MSH5, POMT2, PKP2, FOXO1, EPHX1, KRT31, TMEM178B, PM20D2, PFN1, GPS2, FBN2, CNPY4, ARMC9, CLIP2, NDUFS8, RHOQ, MYD88, EPB41L4B, B3GNT9, SLC39A3, TSPAN4, ATG9A, RAET1E, TSPAN31, TUBA1B, UHRF1, RFTN2, DLGAP1, SLC38A12, UBE2D1, ATAD3A, FGF7, FRZB, TRAPPC11, OSTM1, CAMK2B, TPI1, PEPD, CSNK1A1, GPT2, SLA, NFIB, BRWD1, SELENOO, EPHA2, MBOAT7, ATP2B4, MAGED4, RPL9, CARS1, XRN1, KCNAB2, TMEM51, RNASEH2C, PFKFB3, TAMALIN, RGS2, HSPA1A, NPIPB5, PLEKHA7, DNER, TMEM236, SH2D5, MRPS24, PXK, COL15A1, MRPL53, NTM, BCKDK, CCDC90B, FAP, PPP1R15B, SERPINE2, RPL35A, PPP2R5A, SLC7A1, GMPR, QSOX1, GPR156, LRRK2, RAMACL, FOXK1, CECR2, SH3PXD2A, USP38, COL8A2, TMEM171, PCBP3, LOXL4, ABCC4, ZNF572, HMMR, BEX3, PRKCD, NAA30, JAM2, HMGB2, SMARCA4, GRPEL2, DBNL, BLTP3A, DNPH1, TCEA1, CCDC92, IQCE, MT-ND4L, DNAL1, PIKFYVE, ADAMTSL1, GDF11, NCKAP5L, IGIP, SIRPA, TUBGCP2, ADAMTS1, TAGLN2, HTRA3, REXO5, TCTN2, CENPU, IFITM2, CDKL1, EME2, CA12, PLIN2, PPFIBP2, UCKL1, HSD17B11, IFIT2, P2RX1, ZYX, TBC1D4, PLCB3, NBL1, CORO1C, LRRC39, OCIAD1, ULBP1, FLNA, LRP1, PAAF1, S100A11, SLCO5A1, MCC, ITPA, KDM7A, TGFBR2, FANCA, PRKG1, PTP4A3, JMY, RAB3GAP1, P2RY2, ADAM10, TPP2, RBM41, RAD51D, PNRC2, FOXN3, LCA5, FAH, C4A, IFT22, STARD4, ITGA10, EXOC6B, CPA4, NRM, SEPTIN5, LNX1, CXXC1, ALDH1L2, FOXC2, FZD2, ACTL6A, CCBE1, MED16, CTSL, KCNJ12, VSIR, CTSD, ZDBF2, ALG10B, CAD, NDUFS5, SEM1, TMEM44, WNT3, TMT1A, GBA1, GPATCH4, SLC16A3, SYDE2, SELENON, FHL1, CSK, ALAD, SEC23B, KLHL41, SYNGAP1, CERS2, BTG1, HMGA2, KLF5, B4GALT1, CAPG, GPR161, INO80D, TOMM34, PRRT4, CSRNP3, LMAN2, FAABTP, PLPP3, TRAP1, DACT1, NUDC, JAM3, PIEZO1, CDK17, CDCA8, FTSJ1, DLX1, GSTP1, JPT1, MLLT11, CHRD, ASCC2, IFIT1, LMOD3, XYLT2, HAS1, TMOD1, CUZD1, TRIM21, CADPS2, VAC14, SMAD7, ZNF385B, ATP2A3, ANKRD52, ALS2CL, VIM, SESN2, RSL24D1, POLN, E2F1, SHPK, WDR54, PLEKHA1, ICAM1, LOXL1, RBMS3, CEP44, DAG1, CORO1B, RBM24, MINK1, SNX18, MYO5B, PLGRKT, CSF1, NME4, ADO, DIP2B, PAX8, GFPT2, TMEM64, ATP13A2, TPGS2, KPNA5, ATAD2B, MLXIPL, NEURL1B, CHURC1, AKAP9, PURB, LDB3, PURA, LARS1, LRP3, SCAMP1, HSPA4L, HPCAL1, ZSCAN29, TNFRSF12A, DAAM1, RASD2, TEF, MT-ND4, GEM, MAL, SLC4A5, RNF150, TLN2, ETFBKMT, APLP2, EVA1A, FAM227B, GPR61, MYT1L, SH3BGRL2, LRRC2, ZBTB37, TMEM14B, UNC45A, CEBPG, LYRM7, D2HGDH, DBT, USO1, NRG1, HMCN2, SRL, EPS8L2, RPL36A-HNRNPH2, HHATL, FOXO6, KBTBD2, PDGFD, FNDC5, ASNS, P3H3, DHRS11, KCNJ15, RFLNB, UBXN11, STX4, HEXIM1, GDF15, FAM171A2, MT-CO2, CLDN11, PPP1R3A, MYDGF, SRRT, LYPD6B, SNX21, DRP2, KMT5B, HIPK3, MRLN, LRRC32, STC1, C19orf53, PCNX3, EMP3, LRP10, IFI30, HYCC2, MOB4, FBXW5, STING1, GEMIN2, NEMP1, COX6A1, EGF, CRTAP, DCP2, DOLPP1, MFSD2A, ACBD3, PFKL, RBM18, GPM6B, SAMD4A, SNX13, COLEC12, E2F8, SDC1, ANGPTL4, ACTA1, UBE2B, MPZ, MRPS34, MT1X, CIZ1, COL21A1, CLCN5, AP2M1, SRPRA, NOD2, GPX4, ANAPC15, C13orf46, GULP1, SERPINE1, HAX1, OGDH, NDRG1, ZNF177, RPL3, INHBE, SPACA9, WNT10A, RAB8A, RIOK3, WDR1, ALG1, RASA3, TMED7, TMEM140, TMEM47, SF3B4, ENOSF1, ARHGDIA, CACNA2D1, FAM204A, NEDD8-MDP1, PKM, WFS1, TMSB15B, NAF1, AMDHD2, ALDH3B1, ID1, HRH1, KAZALD1, AP2S1, HARS1, INSIG2, PWP1, CD34, ABHD12, KIAA0232, SRXN1, CRYBG3, ANKAR, TRAPPC13, QPCT, GAS6, SIGLEC15, MOSPD1, LMO7, BCAT1, STK38L, PHB1, SHISAL1, IDH3B, ZNF367, BRMS1L, KIF1C, SHOC2, SERPINB12, NT5DC2, CORO2B, RMND5A, GNAZ, ATL2, KRCC1, MMP14, ZNF382, BCAM, OGG1, POLR2H, ZNF286A, DOCK3, MRC2, GREM2, GALNT5, CNTNAP1, SURF4, BIVM, THBS2, CELF2, CSRNP2, MYOZ3, RPL28, ATE1, SPTLC3, KCNK6, ZNF555, THBS1, CEMIP, SART1, B4GALNT1, TRIOBP, CYSLTR1, CCNG2, LGI1, ZMIZ1, IRF9, HSPE1-MOB4, ARSI, MAPK15, HCFC1, CA5B, DR1, PGM1, SYT6, SLC31A2, DCBLD2, AQP7, SNAI3, GSG1, NRDC, NBPF20, PSMC3, FAM184A, PHKG1, TRAFD1, NRSN2, RGL1, PABPC1L, NAA10, PRPF31, C21orf91, ZCCHC24, CLCN4, PLXND1, LTBP3, TRIM63, PROX1, SPOCK1, ZNF678, BCAS1, PLAAT5, UBR3, ZBTB46, POP5, PXDN, ITGB8, SLC16A7, GOLGA8A, YIPF7, MDM4, CAPNS1, PLP2, PRKCSH, CLCF1, STMN1, DHRS1, TUBB, COLGALT1, PCBP2, NAGK, MMP17, SNAI2, SCARA3, PDK4, ACOT7, GPD1L, C11orf52, ARL15, FAHD2A, PPM1G, FER1L6, GRK3, HAPSTR1, NDUFA5, KIF3C, ABHD14B, RPTN, PHLDA2, ARL2, MYH7, SLC38A4, IREB2, MCM3, NUCB1, HERPUD1, ATP8A2, LDHA, MOB1B, EYA2, CNRIP1, SLC38A1, LEO1, DNM1, CTSA, SH3BGR, LRP1B, TTYH3, DOCK2, PGAP6, NOS1AP, EXOC6, MINDY2, VAT1, PYROXD1, MTCH1, EML3, PEMT, SHISA5, CARS2, ZNF597, TDRKH, EGR3, MRPS2, VHL, ZNRF1, G6PD, MICB, WSCD1, PTGFRN, ASL, HECTD3, SCOC, SCD, MEA1, AARS1, RWDD2B, BOLA2B, IL17B, ABI3BP, SYNM, MYOZ2, TM4SF1, EPB41L1, SMYD3, BORCS5, CPEB2, MCL1, MDM2, B3GLCT, THAP9, EAF1, CLK2, MBTD1, CCT5, SLC35E3, CPT1A, MYLIP, ADPRM, GUCY1A2, TRIM38, TRIM23, TNFRSF11B, ALG12, EEF1A2, SVBP, EFEMP2, XPOT, PMS1, STRIP2, ZBTB41, CAMK2A, DRC4, VAMP5, KYNU, ANKRD46, CAP2, FERRY3, NIBAN2, BCAR3, AHCY, FSD1L, EGLN1, SLC25A20, GNB1, VASN, GAPDH, IRAG2, LYSMD1, NMRK2, NPTX2, XIRP2, CPXM1, TIMP1, KLHL28, LDOC1, TMEM132B, SLC8A1, SLC25A6, ACSL3, PCDHGA1, ECT2, RPLP2, SLC25A22, KATNBL1, TSC22D3, SLC37A2, CALHM2, TSPAN14, SMARCC2, MDGA1, C1orf226, NHLRC2, MDH2, FAM241A, SIX4, NRP2, IGSF1, HINT3, MPP1, NR3C1, ARPC1A, CLPTM1, FAM13C, EBP, AKR1C1, MFSD12, CEP350, COL5A3, ZFP36, EXTL1, STS, FLRT1, CPSF1, FKBP11, DPP8, PLAU, FAM53B, TMEM175, RC3H1, DDI2, FRMD4A, CRELD2, NANS, SLC25A1, STAT6, LIAS, ABCD2, SS18L2, LRRC4, ETNK1, PCNA, MAPKAPK3, ARHGEF10, RPL38, GTF2F1, ASF1A, TRDN, HYAL3, EIF2AK3, RTL8A, SNAPC3, DYNLRB1, AMZ1, ZYG11B, PWWP3B, ADGRB2, RASSF3, LRRC14B, IFITM10, CYRIA, POLR2I, TGFBI, PRRG1, PRR7, SLC43A3, FAM180B, PTK6, ZNF652, PITRM1, LONRF1, NTNG2, MYL6, CLMP, CLN6, TRAF2, MARCHF1, ACTG1, UFM1, WARS1, DUSP10, GOLGA8B, BRD10, TWIST2, ZFAND6, RASGRP3, NUPR1, CD44, KRTAP1-5, MTSS1, COTL1, OSBPL10, CYB5R3, TET1, AKT1, SERF2, ADGRF5, POLD1, UBE2D2, ADCY3, ENO1, LOXL3, DORIP1, H1-0, HES1, ZDHHC21, NIBAN1, OSTN, HAS2, ANKRD2, FOXO4, HMG20B, MACO1, ITGBL1, SRP14, PDGFB, ARHGAP18, ST6GALNAC2, GARS1, GRIP2, FTSJ3, MICAL2, PTGES, GREM1, COPS6, YPEL2, DDTL, POLD2, SNED1, STIP1, CDCA4, AP2A1, CALCRL, DEPDC1, ZMIZ2, PROCR, CRIPT, FSCN1, RBM10, ERCC4, IQGAP1, MZT1, MIA2, CELSR1, G6PC3, LANCL1, ALPL, FOXQ1, LIMD1, REST, ABCB9, G0S2, AMIGO2, METRNL, SEMA4B, EPHB2, PREX1, PGAM1, IRX3, CACNG6, RLF, SMIM43, ENAH, PANK3, TUBB3, SERPINF1, SRSF9, CCDC157, WNT7B, PSMC5, ALDH1A3, TMC6, SCX, SAMD11, RAB13, FGD4, CORO7-PAM16, STC2, CDH24, VEGFC, PPIF, APOLD1, PTRH2, TREX1, IKZF5, FBXO28, HEYL, TWIST1, TMBIM4, ARHGAP9, RAPH1, EIF1B, TUFM, MRPL33, DDX6, CCNB1IP1, JUN, CPEB3, SLC7A14, C10orf71, ATP1A2, RFWD3, ZFP1, DHRS2, MTMR6, KCNC1, ADAMTS9, NID2, TLCD4, OFD1, LIMK1, MYBPHL, PTPRU, SPAST, MYH9, DLG5, TMEM135, PMAIP1, CLSTN1, PLK1, NECTIN3, TMSB15A, PSME2, RTN4, SNTB1, DEPP1, PCMTD2, TUBB6, TRUB1, KIF1B, ZNF419, RAB11B, SAMD4B, ADM2, DKK1, EPRS1, LIN7B, PPP1R9A, GPAA1, PANX1, NDUFB5, SMAD6, NID1, CHRND, SLC1A2, ZMYM5, CDK1, GSDMC, FSD2, FAM217B, PORCN, SHB, CRB1, C4B, HCN3, MROH1, SLC2A5, IL34, C11orf24, FOXRED2, HOXC9, ENTPD6, TBC1D12, ATP1B4, SFXN3, CLIP4, RPAP2, ARMC6, SIPA1L3, AP5M1, RSF1, CREBRF, RAB5C, CCDC85C, SMIM29, MAPK11, AJUBA, ITGA2, AHSA1, OSBPL6, DRD2, SH3RF1, STT3A, APOC1, PKHD1, SOX11, PPP3CB, IFI6, SLC2A13, ABLIM1, OTUD4, TRIB3, SAP130, SAMD8, AKR1B1, MAD1L1, SINHCAF, SNRNP48, RUVBL2, LRRC8A, NPIPB4, AP3D1, NRP1, RPL36AL, FXYD5, MRPL17, XPO6, DLG4, TARS1, CTPS1, ETFB, CARM1, GPT, GOLT1B, COBL, ITGB5, GNAI2, FKBP10, PNPLA6, SGCD, APOL4, C9orf85, OSBP2, SLC22A4, LMF2, FLII, PPP2R2A, SS18, SCN5A, SYT11, PTPMT1, SLC6A15, RHOG, ABRACL, NAGA, TOP1MT, CCND2, FRMD3, C1D, ASS1, STX1B, RNF103, PLS3, RO60, AP1S1, FMN2, CARHSP1, DNAJC18, GAS1, PKD1L1, NUDT12, C4orf54, TIGAR, DCX, TUBD1, TKT, CLIC5, PEG10, FLNB, TNNC1, HSD3B7, PCSK9, FEM1B, PRRX1, FUS, JMJD8, ANGPT1, PRKAA2, C18orf32, CNPY3, ABCC1, HPS1, MYO7A, MYO9B, NGF, NT5E, LRFN4, RANBP1, FOSL1, PRKCQ, ADCY7, PIGQ, SIGMAR1, NLGN2, GABRR1, AGT, PRDM8, FUCA1, TRIM28, MAP3K3, PASK, SNRPF, RFX3, PUF60, PKIA, LTBP2, GCNT1, CENPF, TP53RK, TTC12, CDKL3, FBXO30, C1orf122, CFL1, SOD1, MRPS10, MYCL, DNAJC16, NEK6, ABHD4, STRN4, HEXIM2, SMARCA1, NT5C2, ADAMTSL2, MGAT4B, CDKN1A, RFC2, ATRX, TCAIM, PLCG1, SYNPO, CNOT6L, LOX, MLIP, MLPH, PAF1, EIF5A, LRRC8B, GNAS, SLC7A7, EVC, HTRA1, NIPSNAP3B, AURKB, HR, CPNE7, VEGFB, NUMB, ARPC1B, ELL, LRRC59, PLCL2, NME2, DDIT4, SNRPA, ATOSA, CERCAM, CNDP2, B3GALT2, PNP, WSB1, TMEM158, CD68, CLTA, PTRHD1, CDC37, OLFML3, SH3PXD2B, GLT8D2, PHGDH, RAB1B, GLB1L, KIF2A, ERLIN1, DOCK10, SOX8, TPP1, GLIS1, CENPB, CBR3, ITGA11, CCN1, PACSIN2, STXBP1, GNA12, CASD1, LPCAT2, TTC33, TTLL3, YWHAH, C9orf72, SYNJ2, DNMT3A, EPHA4, MOSMO, ZXDA, ACADVL, SMOC1, ACP2, IFIT3, PLN, ZFAND5, CDK16, CHAC1, SV2A, GSKIP, ARHGEF3, TSPAN13, HEBP1, FRY, PRPF8, EHD1, PTGS1, ATOH8, ZNF573, CAV1, CPEB4, MCU, IL20RA, TP63, ACTN1, MOV10, IL4R, DRAP1, DENND2C, CEP97, PPP5C, ATRIP, RPL3L, SPOCD1, FOXN2, EGLN2, IDH3G, CCNA1, BBC3, SLC12A2, APOL6, CSTB, PBXIP1, TALDO1, NCKIPSD, CSNK2B, TK2, FAM50A, ERGIC3, PABPC1, FOXO3, KLHL8, BCDIN3D, PGPEP1, KIFC3, LAMP1, ABCC3, DUSP22, MRPL50, FIBP, SSRP1, SLC35F2, OSGIN2, CCDC186, ALYREF, TMEM182, MEDAG, PRR5, NOTCH2, COCH, DENND1B, ARHGAP22, SMAD9, MET, HEY1, CCDC80, SWT1, CMBL, MSTO1, CEP57, ANXA1, ZBTB20, BTF3L4, SGTB, PSPH, XBP1, SLC14A1, ACTN4, CLSTN2, NLRC5, COL6A1, HSPA8, RAB3B, SP2, DDIT3, HOMER2, PVALB, PTBP1, KCNE4, TUBA4A, PFKP, HOXB6, PLEKHF2, ADGRG1, RSKR, LRRK1, IFT20, XIAP, P2RX4, BBS1, ZMYM2, LOXL2, SOX4, E2F2, SCUBE2, MAPK7, NOL12, TECR, TRAPPC6B, MAMSTR, PMP22, POMP, ID2, BTBD2, PKN3, PPM1E, CEP68, SRM, PTPN9, PYGB, RIOX2, GPRC5A, MDP1, HMBOX1, LPGAT1, RAB40B, LAMB1, CTSZ, ELAVL2, CASP9, FZD1, CYP2J2, HJV, P3H2, LRP5, ZBTB44, SAT1, YIPF6, RAB15, IQANK1, THY1, ZFYVE1, CD7, ARHGEF7, PITPNM3, UBE3D, JADE2, AQP1, CDCP1, SERPING1, CA11, DECR1, GUCA1B, CHKB, DIO2, ZNF277, TRPV2, SELPLG, ZSCAN31, SLC39A1, CBR1, C1QTNF6, CPZ, PPIA, FRAT2, GDI1, ZNF773, NQO1, ABCB10, CENPT, TNFAIP2, S1PR3, ZNF436, TUBG1, SNRNP200, BTG2, NDUFB10, NRIP1, FLT4, DPP4, LAMB3, FTL, HS3ST5, CDKN2D, F8A1, ATP7A, CYB561A3, TFB2M, FRK, MGST1, CRYZL2P-SEC16B, INPP4B, PIMREG, DPYD, SLC16A4, H3-3A, COL16A1, DDX60, AP1B1, UGP2, GPCPD1, HOXD9, KIF7, SRD5A3, HYAL2, TRAPPC5, GAB1, EXT1, TPRG1, MARCHF4, PCGF2, VWA5A, FAM180A, TBL1X, TLN1, HMGA1, TMEM169, TRAF5, TDRD1, HIP1R, EEPD1, ELOVL1, PAPSS2, SRGN, NCKAP5, ST3GAL5, FHL2, TUBB4B, SLC22A17, LGR4, TP53INP1, BLVRB, FBN1, ZNF680, HLA-E, SPATA20, ADORA2A, FGFRL1, GET3, C10orf90, LRPAP1, BOLA2, GDNF, BCAR1, DNAJB9, BICC1, MARCHF5, INHBB, CAPN5, ACAA2, PRSS12, CITED2, RBPMS, PPM1K, KANSL1L, FITM1, MYOZ1, ERI2, PPIB, HACD3, ITPR3, HK1, SNRPC, ASB2, CLPP, GOT1, C12orf42, HOMER3, SIRPB1, ZNF556, P4HA3, SMPD1, SLC1A5, RIMS3, RNASEH2A, SLC4A10, SIAH1, BSCL2, WNT5A, ATP6V0C, PLAUR, NBEA, C6orf62, CBS, SQOR, PCSK7, YIPF4, HDAC9, BRD3, IARS1, VKORC1, COMMD4, TMEM117, OST4, MTX3, MAP3K7CL, NUDT9, PYCR3, SH2D6, ART1, HLA-DPB1, SLC47A2, GPC2, CMTR2, DDIT4L, SYMPK, NUTM2D, NEGR1, SPTBN5, APPBP2, WDR4, KCTD11, MXD3, SRPX, DENND2A, ISG15, SLC30A1, ITPRIP, PLAAT4, PLCB4, ARAP3, KLHL31, GSK3B, PPFIBP1, RRM2B, HNRNPM, SBK2, RABL2B, CRAT, NRGN, SOCS7, PSKH1, THOP1, SELENOW, CAVIN4, AGPAT5, IFRD1, MLST8, ITGA3, MIGA1, CFAP418, TRMT1L, KLHL24, GUSB, UBA7, TAF10, AKAP7, ERBIN, NCOR2, FMC1-LUC7L2, PCM1, DAPK3, LRRC74B, LCNL1, JSRP1, KLF13, NUP188, GAN, ZNF106, THAP2, TRMT10C, RB1CC1, MYLK3, PEX13, SMPD4, EPS15, COLQ, CAP1, TAPT1, COL6A2, FRMD5, TMEM63B, HDLBP, CTSB, TTBK2, ZC3H12C, SH3BP4, UBR1, ASMTL, TRAPPC1, YIF1B, FZD8, TUBA1C, CEP57L1, ANKRD33B, CDR2, ZNF770, FMNL3, MSN, CKLF, KLHL30, TET3, TGFB2, EIF4A1, DPM2, ABCA1, LAMTOR2, CENPX, AKR1C3, SSTR5, ATAD1, PLAT, AMIGO1, PCMTD1, KRTAP2-3, MAN2B2, MTURN, DLL1, UFL1, EEIG1, PLEKHA4, SLC25A5, ACTB, MAPK8, ILK, YARS1, ADRA2C, MAPK3, IMPA2, ITPK1, UBL3, RBFOX1, TBC1D2, TPD52, TCIRG1, TMEM72, PCK2, ITGB4, C19orf12, CD63, CYFIP1, DLST, ASB4, TMEM167B, KIAA0408, OXTR, SLC1A3, VSTM4, FTH1, AP4E1, ADAMTS2, ADAM15, DMC1, EPN1, N4BP2L2, MYL2, RELL1, PLBD2, GLMP, ITGB3, SETD1A, MYLK, MAP1LC3C, HMOX1, IDUA, ARHGEF40, ID3, PRR16, LY6K, LHPP, PTX3, STARD5, EIF3I, SORBS1, ZBED8, RNF26, REEP2, NPIPB3, PGD, MRPL54, GYPC, SPATA33, ANKRD54, CYYR1, LZIC, TBC1D9B, PPRC1, TTLL5, FAM135A, CDC37L1, KREMEN1, SP4, TFE3, CLPX, MT1E, TLCD5, SESN1, PPM1H, RETREG2, AP1M1, KCNJ2, LRRC45, NOXA1, LAPTM5, RNF103-CHMP3, GPX3, KLHL38, PYGM, IP6K3, KRABD2, INTS11, HMGCS1, MRPL42, PLEKHG4, NDRG3, TRPV4, SIPA1L1, ENPP4, NPEPL1, IL21R, FBXO32, PSAT1, AK5, TAB3, STUB1, EIF6, MTHFD2, ZNF610, SEPTIN4, KIRREL1, ERBB3, SEMA7A, SMIM30, MRPL20, RPS25, NFKBIA, MT2A, ARL4C, CACUL1, F2R, IGFBP4, ENPP2, SUMF1, NEDD9, GJA1, MARCHF3, P3H1, ANPEP, GGT5, ENG, CUL5, LPXN, GRN, RRAGD, GALNT15, BIRC5, MFAP3L, EML6, STARD7, AXL, RFK, SCN3A, DLG2, STEAP3, SFI1, STX3, FILIP1L, PKP1, MYMX, ANKRD65, LGI4, ARVCF, ZNF431, SLC35F5, PRICKLE2, RAP2C, SDC2, PQBP1, PODNL1, ELF1, RAB43, RCN3, WDFY2, EN2, EIF2S2, EGFR, CCDC124, PSMD2, HGSNAT, SKP2, ECM2, PTPN18, CEP170, FGF13, BEST3
